Gene lists read by software from the paper's tables and supplementary files (Rummagene). Names were converted to human gene symbols, whatever the organism studied; row order is not kept.

Genes (10): AKT1, APC, BRAF, FBXW7, HRAS, KRAS, NRAS, PTEN, SMAD4, TP53
Column: pone.0197681.s001.xlsx-Table_S-Table_S1_Molecular_Alterations_of_hypo_and_normal_methylation_of_Line-1
Caption: As shown in **S1 Table**  Molecular alterations of hypo and normal methylation of Line-1 and abbreviations.(XLSX)  Click here for additional data file

Paper: PMC5993106
